Paper: PMC11742832
Source: Rummagene, which extracts columns of genes from supplementary tables. Genes are given as human symbols even where the study used another organism, and not in the table's order.

Column: 11325_2024_Article_3241.nxml-Table_3-Independent_Variable
Genes (6): PLP1 TG FMOD RNF112 CYRIB SMPD1
